Paper: PMC6898285
Source: Rummagene, which extracts columns of genes from supplementary tables. Genes are given as human symbols even where the study used another organism, and not in the table's order.

Column: 41598_2019_Article_54782.nxml--Category
Caption: identified hub genes (degree > 100 nodes) and the results are summarized in Table **2**  Hub genes identified from hippocampus specific co-expression networkNF1TSC2IFNAR2DDX39BDVL3CAMKK2TCF3KCNMA1GRIK2
Genes (8): MAN1B1, PSMC3IP, ACP1, RPS20, HBS1L, OGFOD3, CDC27, FAM13A

Column: 41598_2019_Article_54782.nxml--Gene_Name
Genes (9): TSC2, IFNAR2, DDX39B, NF1, CAMKK2, KCNMA1, DVL3, GRIK2, TCF3
